Paper: PMC10539684
Source: Rummagene, which extracts columns of genes from supplementary tables. Genes are given as human symbols even where the study used another organism, and not in the table's order.

Column: CTM2-13-e1422-s006.docx-0-id
Caption: adjusted p‐values < .05 and log2 (|fold change|) > 1 (Figure 6A and Table **S1**)  Table S1. RNA‐seq analysis on YY1 knockout PC3 cells  Click here for additional data file
Genes (50): COL6A3 ETS1 PKP1 YY1 KRT19 LAMB3 MAP4K4 EPPK1 CAV1 TGM2 CXCL8 NAV3 LSR PLAT IGFBP4 PRR36 IL1B COL13A1 SULF2 NOG ANPEP FAM43A ADAM19 SERPINE1 KDR G0S2 NPTX1 EMP1 FKRP TNC FN1 SORL1 FZD8 NEFL LAMC2 KCNMA1 IL33R ITGA3 ITGA6 SPARC NTSR1 SERPINB7 MACROH2A2 MKX COL6A1 FBN1 AOX1 PLEKHB1 PTHLH CIZ1

Column: CTM2-13-e1422-s002.docx-0-Primers_5_to_3
Caption: and western blotting. The target sequences of siRNAs and lentivirus are shown in Table **S3**  Table S3. The information of primers, siRNAs, overexpression/knockdown lentivirus  Click here for additional data file
Genes (26): WNT8A SOCS1 WNT3 WNT6 WNT11 WNT5A WNT8B WNT3A WNT9A GAPDH WNT2 ENO2 WNT7A WNT16 WNT2B PLAU MCL1 WNT1 WNT9B YY1 FZD8 SYP WNT5B WNT7B CSF1 WNT4
